Paper: PMC2654724
Gene lists read by software from the paper's tables and supplementary files (Rummagene). Names were converted to human gene symbols, whatever the organism studied; row order is not kept.

Column: pone.0004932.s001.xls-246_regions-Unnamed_4
Caption: the MON control. A total of 246 regions was thus identified as EWS-FLI1 specific (**Table S1**)  246 EWS-FLI1-bound regions description(0.81 MB XLS)  Click here for additional data file
Genes (218): ABTB3, ADGRB3, ADH4, ADORA2A, ADPRM, ADRA1A, ADRA1D, AKAP7, AKR1C2, ALDH1L1, ANO6, APCDD1, ARHGAP44, ARSJ, ATP4A, ATP8B1, AXIN1, BHLHE40, BICD1, BRINP2, BRIP1, CACHD1, CACNA1C, CALD1, CARTPT, CAV2, CBLB, CCDC57, CCDC88C, CD38, CD83, CD99, CDC40, CDH10, CDH8, CDK14, CHN2, CLDN12, CLDN14, COL13A1, COL21A1, COL23A1, CPNE7, CYRIA, DAB1, DAW1, DCC, DCDC2, DHX32, DHX35, DIAPH3, DLG2, DNAJC11, DNASE1L3, DNM3, DSEL, DUSP6, DYM, DYNC1I1, ECHDC3, EFR3B, ELAVL1, EMCN, EPC1, ERBB4, ERC2, FAM222B, FAM47B, FN1, FRZB, FSCB, FZD8, GALM, GNA14, GPC6, GPD2, GPR101, HMGA2, HMHB1, HOXD1, IFTAP, IRX1, IVNS1ABP, JARID2, KATNAL1, KCNAB2, KDM4C, KDSR, KHDRBS1, KIF5B, KIF6, KITLG, KLF12, LAMA4, LDB3, LDLRAD4, LINGO1, LMO2, LMO3, LPP, LRBA, LRFN5, LRP6, LRRC20, LRRC8D, LRRTM4, LURAP1L, MAML2, MAP3K7CL, ME1, MFN2, MGAT4C, MIB1, MICU2, MTG2, MYC, MYEOV, MYO1D, MYOM2, MYT1L, NCKAP5, NDST4, NELL2, NEUROD1, NMNAT3, NOX3, NOX4, NR1D2, NRP1, NTMT2, NUDT12, NUF2, NXNL2, OLFM3, OR4F29, OTOR, PCBD2, PCCA, PCDH18, PCDH20, PDCD6IP, PDIA5, PJA2, PKHD1, PLCB1, PMF1, POU1F1, POU3F1, PPP3CA, PREX1, PSMD4, PTK2, PTPN14, PTPRU, RALGAPA2, RAPGEF2, RAPGEF5, RBFOX1, RBM12B, RBMS3, RERE, RFK, RGL1, RHCG, RNF141, RNF144B, RPS11, RUNX3, SALL1, SDK1, SEC14L2, SEZ6, SGIP1, SH3GL3, SIPA1L2, SKI, SLC4A3, SLCO5A1, SOCS6, SOX5, SPATA46, SPRED2, SPRY4, SRPK2, SSH2, SSR3, STAMBPL1, STARD13, STXBP4, SULF1, SYNDIG1, SYT6, TAF1A, TES, TLE3, TLR8, TMCC1, TMEM132B, TMPRSS5, TNNI1, TPRG1, TRIM69, UNC45B, USP13, USP20, USP6NL, VRK1, WDR70, WT1, XKR4, ZBTB16, ZBTB44, ZDHHC3, ZEB2, ZIC1, ZNF217, ZNF326, ZNF365

Column: pone.0004932.s001.xls-246_regions-Unnamed_5
Caption: the MON control. A total of 246 regions was thus identified as EWS-FLI1 specific (**Table S1**)  246 EWS-FLI1-bound regions description(0.81 MB XLS)  Click here for additional data file
Genes (219): ABHD6, ABTB3, ADH6, AGTR1, AKR1C3, ANKRD30A, APCDD1, ARFGEF2, ARG1, ARHGAP44, ARID1B, ARID2, ARSJ, AXIN1, BARHL2, BCAS1, BCAT1, BICD1, BMPR1A, BRIP1, CACHD1, CACNA1C, CALD1, CAPRIN1, CAV1, CAV2, CBLN2, CCDC54, CCDC57, CCDC7, CCDC82, CCDC88C, CCND1, CD99, CDH11, CDH9, CDK14, CERS4, CHN2, COL11A1, COL21A1, COL23A1, CSMD1, CST7, DAB1, DBX2, DCC, DENND3, DIAPH3, DLG2, DLX6, DMAC1, DNAH9, DNM3, DORIP1, DPEP1, DUSP6, DYM, DYNC1I1, ECHDC3, EFNA5, EFR3B, EIPR1, EPC1, EPHA4, ERC2, ERMN, FAM222B, FANK1, FAS, FCGRT, FGF1, FGFBP1, FSTL5, GATA6, GNA14, GORAB, GPC6, H3C2, HAUS5, HHIPL2, HLF, HMCN1, HMGA2, HNRNPA3, HRH3, HTR1F, ID2, ID4, IKZF2, IL17A, ITPRID2, JARID2, KATNAL1, KCNAB2, KIF6, KIZ, KLF15, LDLRAD4, LLPH, LMBRD1, LPP, LRBA, LRFN5, LRP6, LRRC20, LRRC4C, LRRC8D, LYVE1, MACROH2A2, MAFB, MAGEB16, MAN2A1, MAP1B, MAP3K7CL, MATN1, ME1, MED10, MEIS1, METTL22, METTL24, MFN2, MICU2, MPDZ, MREG, MRS2, MYC, MYO1D, NCKAP1, NCKAP5, NEDD4L, NLGN4X, NMNAT3, NOX4, NRP1, OMA1, OPCML, OR4F29, PBX1, PCBD2, PCCA, PCDH9, PCSK2, PDIA5, PHLDA3, PID1, PIK3C2G, PIP5K1A, PKHD1, PLCB1, PMF1, POC1B, PPP3CA, PRDM14, PRNP, PROSER2, PRUNE2, PTPN14, PUS7, RAPGEF5, RBM12B, REG3G, RERE, RFPL4B, RGL1, RHCG, RRAGC, S1PR3, SDK1, SEC14L3, SEC16B, SEZ6, SGIP1, SH2D1B, SIM2, SIPA1L2, SKI, SLC7A11, SRSF7, SSH2, STARD13, STMN4, STRIP2, SULF1, SYF2, TBC1D4, TERB2, TGFBR2, TGIF1, THRB, TIPARP, TMEM132C, TMEM39B, TMEM68, TMPRSS5, TMSB4X, TMX3, TOX3, TP63, TRAM1L1, TRH, TRIM33, UACA, UNC45B, UPB1, USP13, USP20, VAMP3, VPS4B, VSNL1, WDR70, WT1, WWC2, YIPF5, ZBTB16, ZC3H11D, ZDHHC3, ZIC3, ZNF365

Column: pone.0004932.s001.xls-246_regions-Unnamed_9
Caption: the MON control. A total of 246 regions was thus identified as EWS-FLI1 specific (**Table S1**)  246 EWS-FLI1-bound regions description(0.81 MB XLS)  Click here for additional data file
Genes (160): ADGRB3, ADORA2A, ADPRM, ADRA1A, ADRA1D, AKAP7, AKR1C2, ALDH1L1, ARSJ, ATP4A, ATP8B1, AXIN1, BHLHE40, BICD1, BRINP2, BRIP1, CACNA1C, CALD1, CAV2, CBLB, CCDC57, CD38, CD83, CD99, CDC40, CDH10, CDH8, CDK14, CHN2, CLDN14, COL13A1, COL21A1, CPNE7, CYRIA, DAB1, DCC, DHX32, DIAPH3, DLG2, DNAJC11, DNASE1L3, DNM3, DUSP6, DYM, DYNC1I1, ECHDC3, EFR3B, ELAVL1, EMCN, EPC1, ERBB4, ERC2, FAM222B, FN1, FRZB, FZD8, GNA14, GPC6, GPD2, HMGA2, HMHB1, HOXD1, IVNS1ABP, JARID2, KCNAB2, KDM4C, KDSR, KHDRBS1, KIF5B, KITLG, KLF12, LAMA4, LDB3, LDLRAD4, LMO2, LMO3, LPP, LRBA, LRP6, LRRC20, LRRC8D, LRRTM4, LURAP1L, MAP3K7CL, ME1, MFN2, MGAT4C, MICU2, MYC, MYO1D, MYOM2, MYT1L, NDST4, NELL2, NEUROD1, NOX3, NOX4, NR1D2, NRP1, OTOR, PCCA, PDCD6IP, PDIA5, PJA2, PLCB1, PMF1, POU1F1, POU3F1, PPP3CA, PSMD4, PTK2, PTPN14, PTPRU, RAPGEF2, RAPGEF5, RBFOX1, RBM12B, RBMS3, RERE, RFK, RGL1, RHCG, RNF141, RPS11, RUNX3, SALL1, SDK1, SEC14L2, SH3GL3, SKI, SLC4A3, SLCO5A1, SOCS6, SOX5, SPRED2, SPRY4, SRPK2, SSR3, STARD13, SULF1, SYNDIG1, TAF1A, TES, TLE3, TLR8, TMCC1, TMEM121, TMPRSS5, TNNI1, USP13, USP20, USP6NL, VRK1, WDR70, WT1, ZBTB16, ZDHHC3, ZIC1, ZNF217, ZNF365

Column: pone.0004932.s001.xls-246_regions-Unnamed_10
Caption: the MON control. A total of 246 regions was thus identified as EWS-FLI1 specific (**Table S1**)  246 EWS-FLI1-bound regions description(0.81 MB XLS)  Click here for additional data file
Genes (153): ABHD6, ADH6, AKR1C3, ARFGEF2, ARG1, ARPP21, ARSJ, AXIN1, BCAS1, BCAT1, BICD1, BMPR1A, BRIP1, CACNA1C, CALD1, CAV1, CAV2, CCDC57, CCND1, CD99, CDH11, CDK14, CERS4, CHN2, COL11A1, COL21A1, CST7, DAB1, DCC, DENND3, DIAPH3, DLG2, DLX6, DNAH9, DNM3, DPEP1, DUSP6, DYM, DYNC1I1, ECHDC3, EFNA5, EFR3B, EIPR1, EPC1, EPHA4, ERC2, FAM222B, FAS, FCGRT, FGF1, FGFBP1, GATA6, GNA14, GPC6, H3C2, HAUS5, HHIPL2, HLF, HMGA2, HNRNPA3, HRH3, HTR1F, ID2, ID4, IKZF2, IL17A, ITPRID2, JARID2, KCNAB2, KIZ, KLF15, LDLRAD4, LLPH, LMBRD1, LPP, LRBA, LRP6, LRRC20, LRRC8D, MACROH2A2, MAFB, MAN2A1, MAP1B, MAP3K7CL, MATN1, ME1, MEIS1, METTL22, MFN2, MICU2, MPDZ, MRS2, MYC, MYO1D, NCKAP1, NEDD4L, NLGN4X, NOX4, NRP1, OPCML, PBX1, PCCA, PCSK2, PDIA5, PHLDA3, PIK3C2G, PIP5K1A, PLCB1, PMF1, PPP3CA, PRDM14, PRNP, PTPN14, PUS7, RAPGEF5, RBM12B, RERE, RGL1, RHCG, RRAGC, SDK1, SEC14L3, SIM2, SKI, SLC7A11, SRSF7, STARD13, STMN4, SULF1, SYF2, TBC1D4, TGFBR2, THRB, TIPARP, TMEM39B, TMPRSS5, TP63, TRH, TRIM33, UPB1, USP13, USP20, VAMP3, VPS4B, VSNL1, WDR70, WT1, WWC2, YIPF5, ZBTB16, ZDHHC3, ZIC3, ZNF365
